Paper: PMC12308941
Source: Rummagene, which extracts columns of genes from supplementary tables. Genes are given as human symbols even where the study used another organism, and not in the table's order.

Column: 12911_2025_3132_MOESM1_ESM.xlsx-Search_Strategy-Keyword_Number
Genes (14): KRT1 KRT10 KRT14 KRT15 KRT16 KRT17 KRT18 KRT19 KRT20 KRT3 KRT4 KRT5 KRT7 KRT9

Column: 12911_2025_3132_MOESM1_ESM.xlsx-Cluster_Topic_Analyses-Cluster
Genes (6): C2 C3 C4A C5 C6 C7
